Gene lists read by software from the paper's tables and supplementary files (Rummagene). Names were converted to human gene symbols, whatever the organism studied; row order is not kept.

Genes (39): ACSL4, ADAM19, ARHGEF3, ARID1A, BACH2, BCL7A, BPNT2, CALM2, CBX4, CCNT2, CDC42EP3, CLOCK, CRIPT, DNAJC15, DUSP14, EOGT, ETS1, FST, GTF2H1, HBS1L, JAZF1, KCNIP3, LIMS1, MAPK8, RAB10, RAPH1, RBPJ, REEP1, SATB1, SEMA6A, SESN3, ST8SIA3, TMEM245, UNKL, USP6NL, WAC, YIPF6, ZBTB5, ZDHHC7
Column: aging-16-205554-s001.pdf-0-Unnamed_0

Paper: PMC10929814
